Gene lists read by software from the paper's tables and supplementary files (Rummagene). Names were converted to human gene symbols, whatever the organism studied; row order is not kept.

Genes (7): KRT1, KRT10, KRT3, KRT4, KRT5, KRT7, KRT9
Column: sensors-25-04280.nxml-Table_2-Muscle_Person; sensors-25-04280.nxml-Table_3-Muscle_Person

Paper: PMC12300353
